Paper: PMC12147321
Gene lists read by software from the paper's tables and supplementary files (Rummagene). Names were converted to human gene symbols, whatever the organism studied; row order is not kept.

Column: 13195_2025_1771_MOESM1_ESM.pdf-1-Aβ1-16
Genes (11): AIF1, DLG4, DNAI1, GAPDH, GFAP, KIF5B, LAMP1, MAP1LC3A, RILP, TBC1D5, ULK1
